Source: Rummagene, which extracts columns of genes from supplementary tables. Genes are given as human symbols even where the study used another organism, and not in the table's order.

Genes (35): APCDD1, ASCL2, AXIN1, AXIN2, BCL9, BIRC5, CCN4, CCND1, CD44, CLDN1, CSNK1E, CXCL8, DVL3, EDAR, EPHB2, EPHB3, ETV4, FZD3, FZD6, HILPDA, LGR5, LRP5, MET, MMP3, MMP7, MYC, NKD1, PITX2, RARG, SOX4, SOX9, STRA6, TCF7, WNT2, WNT5A
Column: bjc2011268a.nxml--Unnamed_2
Caption: the expression of 37 genes known to be involved in Wnt/β-catenin-signalling (Pearson's coefficient 0.5–0.9) (**Table 1**)  Genes involved in Wnt/β-catenin signalling correlated with the expression of KIAA1199 in normal mucosa and adenocarcinomas (Pearson's correlation coefficient ⩾0.5) analysed on different 37 genes for Exon 1.0 ST array, 32 genes for U133plus2.0 arraySymbolCLDN1CD44MYCETV4AXIN2ASCL2CCND1EPHB3HIG2NKD1SOX9PITX2AXIN1CSNK1EEPHB2LGR5STRA6IL8TCF7BIRC5BCL9MMP7MSX2∣MSX2P1WISP1METSOX4DVL3APCDD1FZD3PTTG1∣PTTG2WNT2RARGWNT5AEDARFZD6MMP3LRP5

Genes (108): ACYP1, AGPS, ANKRD46, ANXA6, APOE, ARL4C, ARL6IP1, ASAH1, ATF3, ATP6V1E1, AUNIP, BIRC2, BRAP, BTBD3, BUD31, C1orf116, CCDC69, CCN2, CD44, CD70, CDCA5, CENPN, CHKA, CKAP4, COLEC11, CRLF3, CRTAP, CST1, CST4, CST7, DCLK1, DFFA, DKK3, DLGAP1, DNAJB12, DNAJB6, DNAJC9, EMC9, EPHB6, EPS15, ERRFI1, FABP3, FAM53C, FGD6, FOS, GAPDHS, GINS4, GOLGA8A, GOLGA8B, GPRC5B, H2AC6, HNRNPA2B1, HOXB9, IFRD1, IL10, INSIG1, IPO5, JPT1, KHDC4, KIF9, LMNB1, MAP2K2, MAPK1IP1L, MCAM, MED10, MED21, MKNK2, MPZL2, MYADM, MYBL2, NAP1L1, NDC80, PCF11, PHLDB2, PIGG, PIGL, PLCD3, PNKP, PROSER1, PTOV1, RASSF3, RBM22, RRAGA, RRM2, SCO1, SERTAD1, SETD5, SFRP5, SH3GLB1, SLC2A3, SLC39A8, SPATC1L, SRSF6, STT3B, TCIRG1, TESC, TFDP1, TMEM120A, TNFRSF11B, TP53, TRIM29, TRPV2, TXNRD1, YTHDF1, ZAP70, ZBTB44, ZNF207, ZNF232
Column: bjc2011268x7.xls-inverse_reg-Unnamed_1
Caption: Click here for additional data file

Paper: PMC3170968
